Source: Rummagene, which extracts columns of genes from supplementary tables. Genes are given as human symbols even where the study used another organism, and not in the table's order.

Genes (26): APBA2 ARHGAP11B ATP10A CHRFAM7A CYFIP1 ENTREP2 FAN1 GOLGA6L2 GOLGA8H GOLGA8J GOLGA8K GOLGA8M GOLGA8O GOLGA8R HERC2 MTMR10 NPAP1 NSMCE3 OCA2 OTUD7A SNRPN SNURF TJP1 TRPM1 TUBGCP5 UBE3A
Column: 13039_2015_137_MOESM1_ESM.xlsx-Munka1-Name

Paper: PMC4479342
